Source: Rummagene, which extracts columns of genes from supplementary tables. Genes are given as human symbols even where the study used another organism, and not in the table's order.

Genes (38): BBC3 CAV1 ANKZF1 ATP2A1 CASP4 ATF6 BCL2L11 ACADVL ATG10 ADD1 BCL2 ATF4 AIFM1 ATF6B BCAP31 ATP6V0D1 AMFR ARFGAP1 ALOX15 CALR ATF3 BAK1 APAF1 ANKS4B BCL2L1 CCDC47 ASNS BFAR BOK BAX AGR2 ATP2A2 BHLHA15 AUP1 CCL2 BRSK2 CCND1 ATXN3
Column: aging-16-205280-s002.pdf-0-Unnamed_0

Genes (38): FOXRED2 ERN1 EDEM1 FCGR2B EDEM2 FBXO2 FKBP14 FAF2 GFPT1 EIF2AK3 EIF2B5 EDEM3 FLOT1 DNAJC18 EEF2 ERN2 EIF2AK4 DNAJB2 EIF2AK2 FBXO6 EXTL1 EP300 ERP29 ERLEC1 DNAJC10 FICD DNAJB9 ERP27 ERP44 ERLIN1 EXTL2 EIF2S1 EXTL3 FGF21 GET4 DNAJC3 ERLIN2 DNAJB14
Column: aging-16-205280-s002.pdf-0-Unnamed_1

Genes (38): OS9 RASGRF2 NCK2 PIK3R2 PPP2CB POMT2 NPLOC4 PTPN2 PREB PARP16 PDIA2 PTPN1 MBTPS2 PDIA6 NFE2L2 PARK7 PDX1 NFE2L1 OPA1 PML PDIA3 P4HB RASGRF1 NRBF2 RNF103 PDIA5 PMAIP1 PPP2R5B MBTPS1 RHBDD1 PPP1R15B PDIA4 NCK1 PLA2G6 PSMC6 RCN3 PIK3R1 PPP1R15A
Column: aging-16-205280-s002.pdf-0-Unnamed_2

Genes (38): TMUB1 TSPYL2 TMX1 TNFRSF10B UBE2J1 TBL2 UBAC2 STT3B SULT1A3 TRAF2 TMEM117 UBA5 SYVN1 STUB1 TRIB3 TLN1 SSR1 TATDN2 TTC23L TMEM33 TOR1A TPP1 TMEM67 TMTC3 TMEM129 TRIM13 TMUB2 TARDBP THBS1 TMBIM6 UBE2G2 TP53 TMCO1 TRIM25 STC2 SVIP TXNDC12 THBS4
Column: aging-16-205280-s002.pdf-0-Unnamed_3

Genes (24): CREB3L2 CREB3L4 COPS5 CTH CREB3L3 DDIT3 CEBPB CREB3L1 DERL3 CHAC1 CUL7 DERL2 CLU DDRGK1 CTDSP2 DAB2IP DNAJB12 DNAJB11 DDX11 CREB3 DERL1 CXXC1 CFTR DCTN1
Column: aging-16-205280-s002.pdf-1-CDK5RAP3

Genes (24): HSPA1A KLHDC3 HYOU1 IGFBP1 MAGEA3 GSK3B JUN HSPA5 HDGF MAN1B1 LMNA GSK3A JKAMP ITPR1 KDELR3 HERPUD1 MANF MAP3K5 HSP90B1 GOSR2 GRINA LRRK2 HSPA13 HM13
Column: aging-16-205280-s002.pdf-1-GORASP2

Genes (24): SEC31A RNF139 SCAMP5 RNF185 SGTA SERP1 SEL1L SIRT1 SEC61B SERP2 SRPX RNF183 SRPRB SERINC3 SGTB SHC1 SESN2 RNF186 SDF2L1 RNF5 SEC16A RNFT1 SDF2 RNF175
Column: aging-16-205280-s002.pdf-1-RNF121

Genes (24): UGGT1 YOD1 VAPB UBXN8 UBXN1 UBQLN1 ZBTB17 USP14 UFM1 YIF1A UBXN4 USP13 UBQLN2 WFS1 UBE4A UBE4B UFC1 USP25 UBXN6 WIPI1 USP19 VCP UBE2K UGGT2
Column: aging-16-205280-s002.pdf-1-UBE2J2

Paper: PMC10817364
